Paper: PMC4068082
Source: Rummagene, which extracts columns of genes from supplementary tables. Genes are given as human symbols even where the study used another organism, and not in the table's order.

Column: BMRI2014-736798.nxml--Neighbouring_gene
Caption: alternative splicing sites in human lincRNA demonstrated existence of NAGNAG alternative splicing in lincRNA (**Table 1**)  NAGNAG acceptors in lincRNA confirmed by RNA-seqCMPK1CTBSCRPIARS2GDF10BEST3TMEM132CDIO3ANP32AFAM174BRGMACHD9NR1D1VEZF1NETO1ZNF227ITGA4GPR55RASD2TMEM14ESPATA18OSMRPOLR3GLYSMD3MGAT1PSMG4FAM135AFAM20CSEPT7UTP23
Genes (29): NETO1, TMEM132C, CTBS, IARS2, ANP32A, RASD2, LYSMD3, OSMR, DIO3, FAM20C, RGMA, GPR55, FAM135A, ZNF227, MGAT1, CHD9, FAM174B, CMPK1, UTP23, CRP, SEPTIN7, POLR3G, NR1D1, BEST3, ITGA4, VEZF1, GDF10, PSMG4, SPATA18
